Paper: PMC11466815
Source: Rummagene, which extracts columns of genes from supplementary tables. Genes are given as human symbols even where the study used another organism, and not in the table's order.

Column: 41592_2024_2380_MOESM1_ESM.pdf-61-CBFA2T2
Genes (14): NCOA1 EBF2 TFDP2 SOX4 HES6 NEUROG1 MEIS1 HUNK MEIS2 VSX1 FOXP2 PBX3 SETBP1 CELF4

Column: 41592_2024_2380_MOESM1_ESM.pdf-61-LIN28A
Genes (13): TFAP2A TFAP2B RARB ZFHX3 HOXB3 EBF1 HOXA3 MDM2 SND1 PAX8 LUZP2 PAX2 POU6F2

Column: 41592_2024_2380_MOESM1_ESM.pdf-61-ONECUT3
Genes (10): ATF3 RBPJ CEBPD PBX1 EBF1 MXD1 ZNF83 TBR1 CHD2 POU2F2

Column: 41592_2024_2380_MOESM1_ESM.pdf-61-ISL1
Genes (10): RBMS1 EBF1 EBF3 ANXA1 TFEC TBX3 NEUROD1 SIX1 MITF POU4F1

Column: 41592_2024_2380_MOESM1_ESM.pdf-61-TP73
Genes (13): TBR1 ZEB2 EOMES FOXJ1 EBF2 HIVEP3 E2F7 EBF3 NFIB RORB LHX5 NFIA NHLH1

Column: 41592_2024_2380_MOESM1_ESM.pdf-61-DTL
Genes (16): NR3C1 PAX7 RFC3 HOXB3 ZIC1 PAX3 E2F3 MECOM E2F7 ZNF704 HOXA3 ZNF730 HOXD3 RFX4 MELK ZIC4

Column: 41592_2024_2380_MOESM1_ESM.pdf-61-EBF2
Genes (13): KLF7 ZNF423 NR3C2 NFIA RFX8 NHLH2 KLF12 OTX2 LMX1A POU6F2 NHLH1 CUX2 MECOM

Column: 41592_2024_2380_MOESM1_ESM.pdf-61-ETS1
Genes (13): TWIST1 PAX6 GLI3 ZNF462 NR2F1 PDLIM5 ZNF536 TFAP2B ZNF521 BNC2 GLI2 ID4 SOX6

Column: 41592_2024_2380_MOESM1_ESM.pdf-61-GRHL2
Genes (13): CREB5 NCALD IKZF2 HMGA2 ID4 PRDM16 GLIS3 TCF4 SOX5 GLI3 FOXP1 ESRP1 DACH1

Column: 41592_2024_2380_MOESM1_ESM.pdf-62-SERPIND1
Genes (7): ITGB6 H2BC21 PPARGC1A CD59 TSPYL1 SCAND1 LRP10

Column: 41592_2024_2380_MOESM1_ESM.pdf-62-NCOA7
Genes (6): SIX3 MACIR PGAM2 OVOL1 BMP5 SORBS2

Column: 41592_2024_2380_MOESM1_ESM.pdf-62-SQLE
Genes (5): FBXW7 TXN C1QB LAP3 PPP1R10

Column: 41592_2024_2380_MOESM1_ESM.pdf-62-PTOV1
Genes (7): ETV7 ANXA11 TRIB1 FABP4 NKX6-1 TSPYL2 LAMTOR5

Column: 41592_2024_2380_MOESM1_ESM.pdf-62-IFIT1
Genes (7): ETV1 LAMTOR1 MUC6 PSMB3 IRX3 IRX2 TAGLN2

Column: 41592_2024_2380_MOESM1_ESM.pdf-62-NBL1
Genes (7): REL GOLGA4 ZBTB41 ARGLU1 MAFF GNS TPI1

Column: 41592_2024_2380_MOESM1_ESM.pdf-62-CXCL6
Genes (7): SNX3 CX3CL1 CXCL17 NFKB2 NFIL3 KLF3 YWHAZ

Column: 41592_2024_2380_MOESM1_ESM.pdf-62-NQO1
Genes (8): GLIS3 GRHL2 HSD17B7 IKZF2 HSP90AB1 HSPD1 ESRP1 DDC

Column: 41592_2024_2380_MOESM1_ESM.pdf-63-c
Genes (14): TNFRSF14 IL1R2 HAVCR2 LRP1 SORT1 FPR2 CD4 TNFRSF10B TNFRSF1A AXL CCR5 IL4R CCR1 CXCR3

Column: 41592_2024_2380_MOESM1_ESM.pdf-63-d
Genes (23): CCL2 MDK CCL23 CXCL8 CCL8 GZMA CXCL2 FASLG CCL7 INHBA CCL3L1 IL16 RETN PROS1 CCL4 CCL3 SPP1 CCL5 TNFSF13 AREG IGF1 CCL15 ADM

Column: 41592_2024_2380_MOESM1_ESM.pdf-64-GEM-1
Genes (15): PBX3 EBF2 HES6 SOX4 SETBP1 NEUROG1 NCOA1 MEIS1 MEIS2 TFDP2 CBFA2T2 CELF4 FOXP2 VSX1 HUNK

Column: 41592_2024_2380_MOESM1_ESM.pdf-64-GEM-2
Genes (17): LIN28A PAX2 TFAP2A TFAP2B XBP1 SND1 HOXA3 EBF1 PAX8 POU6F2 ZFHX3 LUZP2 POU2AF1 RARB MDM2 MYBL2 HOXB3

Column: 41592_2024_2380_MOESM1_ESM.pdf-64-GEM-3
Genes (13): POU2F2 ZNF83 RBPJ PBX1 EBF1 GATA2 CHD2 HES4 ATF3 MXD1 CEBPD TBR1 ONECUT3

Column: 41592_2024_2380_MOESM1_ESM.pdf-64-GEM-7
Genes (20): RFC3 RFX4 NR4A1 HOXA3 UBB E2F7 ZIC4 NR3C1 PAX3 MELK ZNF704 HOXD3 PAX7 MECOM HSPA1L HOXB3 ZNF730 ZIC1 E2F3 DTL

Column: 41592_2024_2380_MOESM1_ESM.pdf-64-GEM-8
Genes (16): POU6F2 LMX1A ZNF423 KLF7 NFIA MAFB ATF5 OTX2 RFX8 KLF12 NHLH1 NHLH2 EBF2 MECOM CUX2 NR3C2

Column: 41592_2024_2380_MOESM1_ESM.pdf-64-GEM-9
Genes (17): TWIST1 BNC2 ZNF683 NR2F1 TFAP2B ETS1 ZNF521 ZNF462 GLI2 IKZF3 PDLIM5 ID4 ZNF536 GLI3 RUNX3 PAX6 SOX6

Column: 41592_2024_2380_MOESM1_ESM.pdf-64-GEM-10
Genes (15): GRHL2 CREB5 TCF4 GLIS3 ID4 SOX5 HMGA2 ESRP1 DACH1 IKZF2 PRDM16 NCALD GLI3 HMGB2 FOXP1
